Source: Rummagene, which extracts columns of genes from supplementary tables. Genes are given as human symbols even where the study used another organism, and not in the table's order.

Genes (10): CCL20, CLCA4, COL1A1, CXCL1, CXCL8, MMP1, MMP3, PYY, SLC26A3, SPP1
Column: main.nxml--Symbol
Caption: analysis in the GSE41528 dataset, which revealed the most significant difference for CLCA4 expression (**Table 1**)  Differential expression of core genes between normal samples and CRC samplesCLCA4CXCL1CXCL8COL1A1SLC26A3SPP1MMP1MMP3CCL20PYY

Paper: PMC7943971
